Paper: PMC13743422
Source: Rummagene, which extracts columns of genes from supplementary tables. Genes are given as human symbols even where the study used another organism, and not in the table's order.

Column: mmc4.pdf-2-ITGA3
Genes (8): PTPRE PTGER2 PECAM1 RNASE1 S100A8 PSAP PTGES2 PIK3R5

Column: mmc4.pdf-11-CCL20CXCL8
Genes (13): CXCL6 CCL8 CXCL13 CXCL1 MIF CCL26 CCL19 CCL23 CCL27 CXCL9 CCL2 CCL24 CCL21

Column: mmc4.pdf-12-CXCL5
Genes (6): CXCL11 CCL3 CCL22 CXCL2 CCL15 CXCL16

Column: mmc4.pdf-19-Unnamed_4
Genes (8): METTL14 YTHDF1 FTO WTAP ALKBH5 METTL3 YTHDF3 YTHDF2

Column: mmc4.pdf-19-Unnamed_6
Genes (6): YTHDF2 YTHDF3 GAPDH WTAP YTHDF1 ALKBH5

Column: mmc4.pdf-20-Unnamed_8
Genes (7): YTHDF3 WTAP ALKBH5 YTHDF1 CXCL10 GAPDH YTHDF2
